Source: Rummagene, which extracts columns of genes from supplementary tables. Genes are given as human symbols even where the study used another organism, and not in the table's order.

Genes (84): CCL11, CCL5, CCL7, CCR2, CCR3, CCR4, CCR5, CD27, CD28, CD4, CD40LG, CD80, CD86, CEBPB, CREBBP, CSF2, CTLA4, CXCR3, FASLG, GATA3, GFI1, GLMN, HAVCR2, ICOS, IFNG, IGSF6, IL10, IL12B, IL12RB2, IL13, IL13RA1, IL15, IL17A, IL18, IL18R1, IL1R1, IL1R2, IL2, IL23A, IL2RA, IL4, IL4R, IL5, IL6, IL6R, IL7, IL9, INHA, INHBA, IRF1, IRF4, JAK1, JAK2, LAG3, LAT, MAF, MAP2K7, MAPK8, NFATC1, NFATC2, NFATC2IP, PCGF2, PTGDR2, PTPRC, SFTPD, SOCS1, SOCS2, SOCS5, SPP1, STAT1, STAT4, STAT6, TBX21, TFCP2, TGFB3, TLR4, TLR6, TMED1, TNF, TNFRSF8, TNFRSF9, TNFSF4, TYK2, YY1
Column: oncotarget-08-17529.nxml--Symbol
Caption: 2 genes was increased (red) and the expression of 12 genes was reduced (green) (>**3**)  Genes investigated by Human Th1-Th2-Th3 RT2 Profiler™ PCR Array, and changes in their expression induced by atorvastatinIL17ACCL11CCL5CCL7CCR2CCR3CCR4CCR5CD28CD4CD40LGIL23ACD80CD86CEBPBCREBBPCSF2CTLA4CXCR3FASLGGATA3GFI1GLMNGPR44HAVCR2ICOSIFNGIGSF6IL10IL12BIL12RB2IL13IL13RA1IL15IL18IL18R1IL1R1IL1R2IL2IL2RAIL4IL4RIL5IL6IL6RIL7IL9INHAINHBAIRF1IRF4JAK1JAK2LAG3LATMAFMAP2K7MAPK8NFATC1NFATC2NFATC2IPPCGF2PTPRCSFTPDSOCS1SOCS2SOCS5SPP1STAT1STAT4STAT6TBX21TFCP2TGFB3TLR4TLR6TMED1TNFCD27TNFRSF8TNFRSF9TNFSF4TYK2YY1

Paper: PMC5392205
